Paper: PMC1594580
Gene lists read by software from the paper's tables and supplementary files (Rummagene). Names were converted to human gene symbols, whatever the organism studied; row order is not kept.

Column: 1471-2105-7-411-S3.xls-S_Table_3-1-Unnamed_2
Caption: 3 presents more details of the significant GO terms shown in Figure 4 [see **Additional file 3**]  Additional File 3Details of the statistically significant GO terms. Supplementary Table 3. This table lists statistically significant GO terms in the prediction results for miR-1 (Supplementary Table 3-1), miR-124a (Supplementary Table 3-2), and miR-373 (Supplementary Table 3-3)  Click here for file
Genes (6): API5, IP6K2, MCHR1, MMP8, PTGIR, RASA1

Column: 1471-2105-7-411-S2.xls-S_Table_2-1-Ensembl_ID
Caption: the target genes (27 for miR-1, 26 for miR-124a, and 23 for miR-373) [see **Additional file 2**]  Additional File 2The target gene list for GO analysis. Supplementary Table 2. This table lists the targets among the top 50 target genes in the gene database. The genes were used for GO analysis for miR-1 (Supplementary Table 2-1), miR-124a (Supplementary Table 2-2), and miR-373(Supplementary Table 2-3)  Click here for file
Genes (26): AKT3, API5, AZIN1, BACH2, BST2, CEACAM1, GALNT1, GNB1, IGFBP5, IP6K2, JARID2, LASP1, LCN10, LOC124903372, MCHR1, MMD2, MMP8, MTHFR, NINJ1, PTGIR, RASA1, SOX5, SOX9, STX1A, VLDLR, ZNF264

Column: 1471-2105-7-411-S2.xls-S_Table_2-1-Gene_Name
Genes (25): AKT3, API5, AZIN1, BACH2, BST2, CEACAM1, GALNT1, GNB1, IGFBP5, IP6K2, JARID2, LASP1, LCN6, MCHR1, MMD2, MMP8, MTHFR, NINJ1, PTGIR, RASA1, SOX5, SOX9, STX1A, VLDLR, ZNF264

Column: 1471-2105-7-411-S2.xls-S_Table_2-2-Ensembl_ID
Genes (25): B4GALT5, CHD1L, CTSH, DHFR2, F2RL2, GALNT13, GZF1, KLF13, LIPG, LUC7L2, METTL15, METTL24, MYO10, MYSM1, OIP5, PRDM4, PRELP, PRF1, RASSF1, SLC26A2, TCEAL4, TRIM14, ZNF449, ZNF586, ZNF776

Column: 1471-2105-7-411-S2.xls-S_Table_2-2-Gene_Name
Genes (25): B4GALT5, CHD1L, CTSH, DDO, DHFR2, F2RL2, GALNT13, GZF1, KLF13, LIPG, LUC7L2, METTL15, MYO10, OIP5, PRDM4, PRELP, PRF1, RASSF1, RBM12, SLC26A2, TCEAL4, TRIM14, ZNF449, ZNF551, ZNF586

Column: 1471-2105-7-411-S2.xls-S_Table_2-3-Ensembl_ID
Genes (21): ADGRA2, ALDH5A1, ATP1B1, BBS1, CHL1, CLDN1, COX10, GABRE, GPR6, ITGB6, KCNJ2, KRT14, MYO5B, NCOA6, PLEKHG1, PLRG1, SLC16A2, SLC8A2, STIM1, TRIM65, UNC5D

Column: 1471-2105-7-411-S2.xls-S_Table_2-3-Gene_Name
Genes (21): ADGRA2, ALDH5A1, ATP1B1, CHL1, CLDN1, COX10, DPP3, GABRE, GPR6, ITGB6, KCNJ2, KRT14, MYO5B, NCOA6, PLEKHG1, PLRG1, SLC16A2, SLC8A2, STIM1, TRIM65, UNC5D

Column: 1471-2105-7-411-S1.xls-Sheet1-gene_name
Caption: biologically meaningful examples, which are described in Table 1 and Supplementary Table 1 [see **Additional file 1**]  Additional File 1Source of the training examples. Supplementary Table 1. The table contains information about the papers from which the training data set was collected. The paper's title, author, gene name, and the corresponding miRNA name are listed. The numbers of examples for a pair are not shown because most of them are studies with several experimental mutations in one gene and its miRNA pair  Click here for file
Genes (19): ACTG1, CCNT2, CLOCK, DMTF1, FBXW11, GPD1, HOXB8, KLF5, LAMC2, LIN28A, MLEC, RPIA, SMC1A, STK3, TMEM184B, TMOD3, TPPP3, TRIM71, VEGFA
